Source: Rummagene, which extracts columns of genes from supplementary tables. Genes are given as human symbols even where the study used another organism, and not in the table's order.

Genes (6): ALPI, CHGA, HMBS, LGR5, MUC2, SDHA
Column: Data_Sheet_1.docx-1-Gene_Name

Paper: PMC11688377
